Paper: PMC10577171 (part 1 of 2)
Source: Rummagene, which extracts columns of genes from supplementary tables. Genes are given as human symbols even where the study used another organism, and not in the table's order.

Column: fonc-13-1154222.nxml--Marker
Caption: utmost batch corresponding to the most RS and the most RR cell strains ( **Table 4**)  Parameters with gene and functional annotations for piecewise MISO linear regression modelInterceptSLC1A6–BBS9ST6GALNAC3ROBO1MCC
Genes (5): SLC1A6, MCC, ROBO1, ST6GALNAC3, BBS9

Column: Table_1.xlsx-Supp_Table_6-Unnamed_1
Caption: significant for nine markers (S-3YLSD, C-7KGRE, C-6ZIYI, C-6FQFW, C-7CYVD, S-3EJUZ, C-5XHWW, C-3EZUM, C-3KFRW) ( **Supplementary Table 1**)  Click here for additional data file
Genes (1164): RBMS1, ZNF432, PRDM8, OSBPL10, ZCCHC2, MYH13, TDP1, GAS7, SPG11, NOVA1, PRR5L, PRDM5, TTLL3, ARSJ, SMURF1, NR5A2, PACS1, PEX26, BORCS5, LCORL, CCDC171, CLVS1, PDXP, STK32B, NRG3, QTMAN, DYNC2I1, CRACD, PPTC7, WDR1, ATF7, ALDH4A1, GOLM1, COMMD10, SHCBP1L, HUS1, KLF7, PTPN14, WFDC1, ZNF564, PCSK5, HOOK3, MRTFA, LARP1B, SCN2B, AUTS2, NKAIN3, C22orf39, CPE, PPP1R14C, TMEM178A, NME7, STAU1, CDIN1, FAT4, FAT1, DYM, GDAP2, NMRAL1, OLFM3, KLRK1, BRAF, SIM1, GATB, ATP9B, ASH2L, SPATA17, DMXL1, CCNK, SGMS1, LUZP2, MTA1, GCLM, SNTG1, ANKRD12, C5, ARPC4-TTLL3, RBM27, FHIT, LY96, CHIC2, NRXN1, IGF2R, FAR1, EPS8, CAND2, ZZEF1, PARP4, MS4A6A, NAA38, EP300, OSBPL1A, NOX4, ABI1, TRHDE, GALNT13, TCF20, ANKS1B, UBE2D2, TULP3, MIPOL1, PDZD2, TTLL11, GPATCH2, STXBP6, BTRC, PDE11A, ALMS1, ACOT7, PDE2A, RCAN1, LIMCH1, ITIH3, ROPN1L, PPP1R12B, RNLS, RIMS1, MLIP, NWD1, CPA6, INTS14, EPHA6, RECQL5, BCAR3, FCN1, LUC7L, AOC1, CFAP54, CNTN4, SPDEF, PDE1A, ZIM2, DSCAM, MAML2, ANK1, SORL1, AQP6, RERG, PTK2, ABCC9, IMMP2L, CMIP, LCP1, SHANK1, NFIA, CCDC180, TMEM132C, MAST2, STK3, EMSY, RSPH10B, BCAS3, CHST11, PIP5K1B, ACADM, LRRC8E, ARVCF, SYNE3, DNAJC12, INKA2, FAM135B, PRKD3, LAMA3, STPG2, ZBTB16, SGCZ, ARHGAP15, SLC17A5, NAV3, SLC1A6, MAP2K5, UNC13C, MINDY3, DCC, B4GALT5, PAPPA, TANC1, ERCC3, TARBP1, PEX14, MUC19, HECW2, ATL1, THSD4, PLPP4, GPC6, MTF2, ERC1, MAP2K6, ZAP70, GTF2E2, RBFOX1, ACER3, WWTR1, MTMR7, DHX35, VAT1L, CEP83, PEBP1, TOX4, RNF17, COL10A1, PTPRK, ZNF529, ZNF841, FBXL20, RASGEF1C, CNTN6, FPGT-TNNI3K, ST8SIA6, TRPS1, FER, FRMD4B, DERA, EXOC6, KDM4C, TTLL5, ST6GALNAC5, ZNF74, TSPAN18, SGCE, ARID5B, TEX22, COL8A1, PBX3, LSAMP, NPAS2, DLG2, NADK2, TNRC6C, SLC16A1, UMODL1, ALK, NDUFA10, GCOM1, NT5DC1, GDA, TM9SF3, SAMD4A, LCA5, CEP290, THSD7A, ELP1, TBCA, IL33, ATP13A5, PHACTR1, PHLPP1, ARHGEF3, SLC23A2, STARD13, RNF180, NPAS3, SPAG1, ELAVL2, ARHGAP44, CDH1, GRIA2, WDR33, FGF14, CCDC85A, HK1, SLC8A1, ZNF268, CDK13, SCN9A, HPCAL1, POLR2M, IL15, PLCL1, CACNB2, TMPRSS12, VPS26A, PHF14, SFI1, ABL1, CACNA2D1, SHC3, OPTN, PPP6C, MKRN2OS, CTSZ, PLAGL1, NOTCH2, CACNG3, PRKD1, COL11A1, SMAGP, SMAD4, RAD23A, SRGAP1, MARCHF1, GPR153, ZNF705A, RALGPS1, DENND6A, HELQ, MRPL48, CALCB, KIAA1755, ROBO2, EEF2KMT, PRR5, DYSF, ATR, LTBP1, RYR2, MAP2, PLCXD3, KRT8, ACSL6, ARAP2, ALOX5, CCDC13, ERBIN, IL2RB, SEM1, PRSS3, TGIF1, FBXL7, AGMO, ROR2, DNAJC1, MSRB3, NFASC, DIS3L2, PLXNA4, GMDS, SGSM3, CLP1, DLGAP5, NOL10, CRACR2A, SEMA6D, MCM5, GIT1, KCNMA1, LHFPL3, RETREG1, FOCAD, MTUS2, ITGB3, EXOC3, SHANK2, PRCP, MRPL1, C10orf90, AHNAK2, ZNF407, PIEZO2, DCDC2, UBE2N, ATP8B4, ADAMTSL1, P2RY12, RBMS3, TEX26, EZH2, TNNI3K, TTL, KSR2, ABL2, SLC35F1, NYAP2, TSEN2, SUMF1, CFAP107, SATB2, C4orf36, NAA25, CEP104, INPP4B, MBP, RNF220, SMIM14, CUX1, OTULIN, PIPOX, TPK1, SMCHD1, TRIO, APBA1, VRTN, ICA1, DDX24, AGL, TRIP12, SLIT3, DSC2, PPIP5K1, HFM1, WRN, SORBS2, CLTC, NFU1, NALCN, SPEF2, SNTG2, PPA2, PRKCQ, GCNT1, ASIC5, FBXW8, CNBD1, FTO, SLC24A1, APPBP2, POLR3B, SFSWAP, PTGER3, COL25A1, ZNF804B, ADPGK, CECR2, KCNH5, LATS1, ARIH1, FOXP2, ZFHX3, KCNIP4, GPD2, CMC1, RBM6, SLC1A2, KCNJ6, CDC73, HDAC9, LRRC3B, LCT, MAL2, TMEM154, ZNF385B, GYS2, RAP1GDS1, LGR5, CFAP77, SNX29, HNRNPC, ERCC6L2, IL6ST, MSH3, PLSCR4, NTRK3, BOLL, NEB, NRG1, SF3B1, COX7B2, CDH12, DTNBP1, ZSCAN5A, PRIM2, PLG, TMEFF2, DNM2, ZMAT4, PSD3, ADAMTS12, MDGA1, ARHGEF12, CSRP3, MAP3K7, BBX, TPP2, LIN52, SH3YL1, RAPGEF2, C17orf67, OXR1, ENPP1, B4GALNT3, TENM4, OTUD7A, LIN9, KCNQ1, COLEC12, RASGRF1, ZNF423, SOX5, TRAPPC10, RNF150, PDGFD, ATF7-NPFF, SLC25A21, ASPH, IGF2BP3, NEGR1, ZNF704, CCNY, ZNF648, SAMD8, KAZN, GUCY1A2, ADAMTS17, PLXNC1, CASP8, AGO3, DPP9, GRID2, DPYSL2, SLC6A18, FABP6, FAM193B, PRKCE, SPG7, GALNT17, CEP112, DEPDC4, CYRIA, TMEM50B, GPC5, TPRG1, PTPRB, RUNX1T1, AOPEP, PADI4, KLHL29, FKBP5, VEZT, LGALS9, RASGEF1B, SLC35F2, SET, RGS22, STAG1, PRKAR1B, GPR78, LPP, MTERF1, HTR5A, IQGAP2, GNAQ, AMPD3, MRPL33, LONP2, ZNF644, PRKCH, ENPEP, UBE2D1, CDH13, FNIP2, LMNTD1, PGM1, RFX3, PROZ, ZBTB7C, CETP, ZNF217, ENDOD1, SORCS1, MIER1, PLAAT3, GLIS3, CWC27, MYO5B, ALKAL2, PDE3A, HCK, WIPF3, HEATR5B, ANKRD13B, CSMD3, F2R, B3GNT2, NELL1, TPD52, NRXN3, PDE4D, NAV2, WHRN, USP22, SLC8A3, BNC1, NR2E1, EPB41L4A, FARS2, ARHGEF10L, MED12L, SIPA1L1, PLCE1, KIT, MYO16, MCC, APC, ETV6, BUD23, CSGALNACT1, EPHB2, CYFIP2, ASCC3, CPQ, SLC7A14, DOK6, MYRFL, RGS8, PTPRT, DNAH3, NLGN1, IFI16, SMOC2, PUM3, MAP3K13, UST, PDSS2, GLT1D1, BIRC6, BDH1, SLC16A7, SLC2A13, DAP, GSPT1, RGS20, WWC1, ZNF177, NEDD4, GREB1L, SRPK1, LYRM7, GNG7, NACC2, SDHC, NUDCD3, PLA2G6, KCNQ3, ADGRL3, ADSL, TCF12, OSBPL9, ZBTB38, ARL6IP5, DNAH5, SLIT2, LPAR3, CAMK1D, SUSD1, ZEB2, TBC1D22A, PDLIM5, SPAG16, BBOF1, MAP4K5, BNC2, APLP2, MACROD2, MYL12A, CCDC91, SLC15A4, ANK3, SKAP2, MAIP1, ANKRD31, ITSN1, DEPDC1B, CA5A, TATDN2, NPR3, EYA1, SS18, ST6GALNAC3, FAM234B, DNAH11, SKIC3, ZMYND8, CHAT, CDH8, CLIP4, FAHD2A, KIAA1217, VGLL4, CNTNAP2, MGAT4B, TRPC4, CREBZF, ZNF354B, LEF1, CCDC138, SCOC, SOX7, TCF4, CACNA2D4, ACTR6, ABCB11, ETV1, FA2H, GPR156, KCNH1, CTSO, ATRNL1, RABGAP1L, GABPB2, ARK2C, ADGRG7, VTCN1, RPS24, ZNF14, OPCML, HELZ, RBPJ, NBN, CTNND2, LIN28B, OR6C74, GFRA1, AGR3, KLHL18, ACVR2A, NMT1, RIMS2, ARMC2, BBS4, FAXC, PRDM6, HORMAD2, NUP205, HS3ST4, DAZAP2, EYA2, DMXL2, ZNF536, PRSS12, P2RY6, DPY19L3, TNR, SBNO1, SPEN, RAD51B, SLC6A20, PCNT, MCTP2, CERKL, CSMD1, FBN1, OGA, ATG7, CCDC82, VWA8, LRRC28, VDR, SLC24A3, GALC, ZBTB8B, MB, DPF3, ULK2, EDNRB, PRPF39, PARD3, RUNDC3B, TAPT1, PTPRE, SDK2, SRSF11, FHOD3, WWOX, ENTREP1, PAWR, L3MBTL1, SEMA3A, DNM1L, NUDT21, HIVEP3, CD59, BTBD9, USF3, PTPRD, CNTLN, MSH2, ROCK2, ASXL3, PRDM14, CTDSPL2, PPP6R2, PPIL6, SORCS3, DAB1, STAB2, KIF1B, ADAM9, D2HGDH, MRPS28, ALOXE3, FOXK1, SLC26A4, CIPC, TTC17, BCKDHB, GPHN, MAP4K3, EXOC6B, EVL, TPH2, ANO3, TPST2, SLC25A26, MNT, CRB1, DIAPH3, RAI1, ATF7IP2, EXOC4, VAV3, CDKAL1, NUP107, B4GALT1, RIMBP2, ZNF502, FIP1L1, AGRN, CSF1R, CDH10, GRB10, DGKB, CDH18, GSAP, UTRN, HM13, LRRK1, GABBR2, ATG10, SIPA1L2, BBS9, MFHAS1, DMAC1, XRCC2, BANP, TRPM3, KCNT2, FRMPD1, ERO1B, PRKN, SOAT1, FAM227B, PPARG, MAGI1, DCDC1, ETS1, KIAA0319L, PRPF18, DISC1, LRFN5, PITPNC1, CCDC158, PLBD1, MTREX, MAPT, MSI2, HERC1, SRPK2, STX8, NXPH2, BSN, MEI4, ADSS2, HPSE2, TUT4, GRXCR1, ARID2, LYZL4, DIPK1A, DPYD, VPS13A, DEUP1, TPCN1, JHY, SPICE1, CREM, CDK14, TMED10, PATJ, ENOX1, HADHB, CAMTA1, ATP8A2, ECE1, NCALD, AKAP9, FBXW11, PDE8B, ADCK1, F3, GRM8, DPP4, ARHGAP18, MCPH1, ATXN2, IFNGR2, NHSL1, SPOCK1, TARS3, USP50, ANKRD42, RRN3, ZNF559-ZNF177, RSPH14, AZI2, GPR158, WDR31, ST3GAL2, ALDH1A2, CPNE4, F13A1, SLC39A11, RSBN1, AKAP13, EML6, APP, SLCO3A1, RIT2, PDZD8, RTN4IP1, RNF149, CCDC85C, ZDHHC2, RASSF3, PTGFR, QTGAL, TAB2, C8A, ZDHHC7, PLPPR1, SSTR5, ARFIP1, DOCK1, PBX1, SLC15A2, LAMA2, SYT1, KIFC3, RPS6KC1, SLC60A2, TRIM33, TBC1D12, CTNNA3, CGGBP1, GALNT1, ATXN1, DDX60, RBFOX3, LIPC, NFIB, ADAMTS9, PHACTR3, COG2, NKAIN2, MACF1, EPRS1, TCERG1L, GUCY2C, RASGRP1, PIBF1, ROBO1, EYS, CACNA1E, FGF1, RCN1, RIF1, WDR48, CACNA2D2, PINX1, REEP1, SULF1, GPBP1, SLC30A8, LRP1B, AK5, PCCA, CORO7, ZNF221, CCNG2, HSF5, BMPR2, HIRA, POLR3C, SH3BP1, NTM, TANC2, ARID1A, GNG12, EVC2, NSUN6, DISP1, PALMD, HAO1, GRID1, FLRT2, SHCBP1, OSBPL3, DLGAP2, COBLL1, WFDC8, LHX4, CDCA2, CHD9, TMOD3, PCDH9, PEG3, GALK2, TBC1D19, KITLG, ORMDL1, MEIS1, FHIP1A, RALY, SRRM4, CLDN11, SCN8A, SPINK5, CLIC5, USP48, ATF3, REEP3, CDK5RAP3, ZNF609, PTPRN2, PCDH15, GABRA2, CABIN1, ATP5IF1, MALRD1, PLXDC1, AK9, NUP214, THEM4, NALF1, FRMD4A, POLR1A, ARHGEF28, RUNX1, FBXO10, LANCL2, LRMDA, CACNA1C, GLS, DNAJC5B, LMO7, GABRG3, MTUS1, L3MBTL3, TMPRSS15, RGS14, PCSK6, NEK11, MAP2K4, ACSM2B, BCL2L13, OXNAD1, SLC6A13, LYST, TEX36, ANK2, RORA, HPCAL4, RESF1, SPTBN1, GRIK4, TSC1, BLCAP, ACTL8, ADNP2, PDXDC1, GPN3, MAPK4, NBEA, C12orf60, ZBTB20, SPOCK3, ARMH4, CCSER1, TBC1D20, PLPPR5, XPO6, NCS1, INO80D, CR1, NCKAP5, IGSF5, PLEKHG1, CCDC148, RPN1, E2F7, ANO10, RBKS, PLA2R1, DEFB123, CPXM2, EBF1, CNIH3, GABRB3, TENT5A, PTPN5, MAGI2, CACNB4, RGS5, CTNNA2, CADPS, ARFGEF3, RFX2, CACNA2D3, CDHR1, STX16, PRDM11, FSD2, TAFA1, NAALADL2, JAK2, NFKBIB, CHCHD3, RTN4RL1, PRRC2C, RTCA, PTPRM, CXCL12, PEPD, ZNF385D, ARHGEF11, NPC1, TLL2, PDE4B, IL17RC, DKK2, MATN2, SLC41A2, NBR1, LARGE1, MTHFD1L, DOCK4, CLSTN2, SYT9, EXOSC1, PNPLA7, USO1, CNTN5, ADNP, OSBP2, KCNAB1, NAV1, SLC16A12, OCA2, NEDD4L, KLHL24, RAD50, HOATZ, ZNF721, EPHA3, FOXN3, PCCB, TENM2, SIL1, CNPY2, CFAP299, PTPRR, FRAS1, EFCAB13, TMEM178B, CD8B, B4GALNT2, FOXP1, PTPRG, DMBT1, TSPOAP1, PRKG1, PSMB2, SEMA3C, ACVR2B

Column: Table_1.xlsx-Supp_Table_6-Unnamed_3
Caption: significant for nine markers (S-3YLSD, C-7KGRE, C-6ZIYI, C-6FQFW, C-7CYVD, S-3EJUZ, C-5XHWW, C-3EZUM, C-3KFRW) ( **Supplementary Table 1**)  Click here for additional data file
Genes (1170): CMIP, CFAP107, NME7, ZNF670, HPCAL4, ERCC6L2, C4orf36, TNNI3K, GLIS3, ZNF529, PAWR, SULF1, CETP, PARP4, TCF20, CEP290, KCNIP4, TBC1D12, PLCL1, BCKDHB, GDAP2, INPP4B, DIS3L2, CFAP299, C12orf60, RFX2, RAP1GDS1, RERG, KCNJ6, XPO6, SLC6A13, CSF1R, ADGRG7, HK1, EYA1, PTPRK, PCSK5, ZNF609, LATS1, SPEF2, MAP2K6, KIT, ANKRD12, NMT1, KCNT2, PITPNC1, CNTN5, REEP3, CRACR2A, ATXN2, ATG7, SAMD4A, MKRN2OS, RTN4IP1, EEF2KMT, OSBPL10, CACNA2D3, GUCY1A2, TUT4, MTUS1, RORA, DOCK1, NAALADL2, DPP9, FAM234B, SLC24A1, ANKS1B, DNAH3, RPN1, TMOD3, NCS1, ARFGEF3, GIT1, RNF220, ZNF704, TDP1, LHX4, ERO1B, KCNAB1, TM9SF3, NPAS2, PEG3, LRFN5, PTPRD, FGF1, SIPA1L1, BCAR3, CLVS1, L3MBTL3, USP50, GFRA1, RCN1, EPHB2, PTGFR, OPTN, PRPF39, PLAGL1, LIN9, SPOCK1, MTMR7, CHST11, ZNF268, RRN3, DISC1, SNTG1, NBN, ATG10, RUNX1, ZNF14, BSN, PPARG, SEMA3A, ADGRL3, ELAVL2, CDH1, ARHGEF11, TPK1, SS18, MS4A6A, DNM2, FPGT-TNNI3K, LSAMP, ADAMTSL1, ZMYND8, LIMCH1, CNTLN, MNT, DMAC1, PLA2R1, LCORL, PRDM5, LYRM7, ABL2, STXBP6, KLHL23, ALMS1, SRRM4, NBEA, ZNF221, CPXM2, ERCC3, RALY, SLC60A2, SCN2B, LTBP1, ZBTB7C, APBA1, DMXL1, ANKRD42, WIPF3, ALOXE3, LONP2, PDE8B, CXCL12, SPEN, EMSY, GREB1L, CTSZ, AGRN, MTHFD1L, ALDH1A2, WRN, HM13, RIF1, PIBF1, PSMB2, NWD1, SDHC, NUDCD3, PLG, STK32B, ASIC5, SLC8A1, TCF12, WDR33, MYRFL, MRPL1, BUD23, FHIP1A, CHN2, SOX7, IGF2R, NFIA, STX16, HERC1, TAB2, FAT1, AK9, EML6, PIEZO2, MSH3, TTC17, MB, LARGE1, NT5DC1, ASXL3, CLP1, SLC35F1, PCDH15, MED12L, GPATCH2, RASSF3, HUS1, CACNA2D4, EXOC4, PEBP1, SRD5A2, MYH13, ACADM, GRM8, EYS, HTR5A, GALNT1, FBXL20, NOX4, SGSM3, ARK2C, HCK, ORMDL1, DLGAP2, HPSE2, VAT1L, EPS8, CNTN4, CEP83, ACVR2A, SORCS1, TTL, ZNF644, MACF1, PATJ, PRCP, CTDSPL2, KDM4C, NPAS3, DNAJC1, PRKN, BCAS3, ZZEF1, AGMO, D2HGDH, BTRC, INO80D, ITGB3, KIF1B, GYS2, ROBO1, NFASC, CDKAL1, EXOSC1, AK5, ELP1, SPATA17, VWA8, B3GNT2, ARID1A, RASGEF1B, TCERG1L, TSEN2, SLC1A2, RBMS3, EYA2, WWOX, MACROD2, DCC, COBLL1, RNF150, NEGR1, SPAG16, OSBPL3, ZBTB16, TSPAN18, MARCHF1, RTN4RL1, MTF2, JAK2, SMCHD1, APP, ZNF804B, MAPT, B4GALT5, GRXCR1, HOOK3, RTCA, FBN1, GRID1, MAP4K5, ZNF564, PRKD3, ATP5IF1, PARD3, RNF17, ATL1, DYSF, FOXN3, PIPOX, SRPK2, NRXN3, RGS22, NEDD4L, EPRS1, LRRC3B, PDE3A, SLC6A20, KCNH5, GCLM, CACNB4, NHSL1, CTSO, NALCN, PDE2A, CDIN1, DMXL2, NUP214, PCCA, ALDH4A1, MIER1, DNAH11, CPNE4, DDX60, FA2H, AOC1, TSPOAP1, HELZ, OLFM3, ATXN1, TENM4, CCDC91, KIAA0319L, L3MBTL1, HNRNPC, NTM, GNG12, ERBIN, DENND6A, OPCML, PSD3, RBFOX1, FRMPD1, EPB41L4A, STPG2, MAP2, COG2, ZAP70, STAB2, CLTC, ARID5B, PHACTR1, SLC24A3, ZEB2, GSAP, ETS1, CGGBP1, PRR5L, RESF1, CDH13, NDUFA10, KLHL24, DMBT1, RASGEF1C, STX8, DYNC2I1, PDZD2, LHX1, SPG11, ATP9B, LHFPL3, OXNAD1, BBOF1, F2R, CACNA1E, TRPM3, IMMP2L, ARHGAP15, WWC1, PGM1, ZDHHC2, ROBO2, SDK2, DOK6, ATP8B4, SLCO3A1, PRDM11, KIAA1217, SFSWAP, DIAPH3, ZNF559-ZNF177, SLC35F2, C5, NYAP2, ARHGEF10L, E2F7, NOVA1, DLGAP5, ARID2, CREBZF, LRRC28, ARHGEF28, LANCL2, ITSN1, SBNO1, ADSL, NFKBIB, STARD13, AZI2, GUCY2C, ARFIP1, NXPH2, CYRIA, DEFB123, BBS4, SORL1, THEM4, LGR5, SAMD8, FOCAD, NRXN1, BTBD9, MEIS1, FAXC, EXOC6B, CPE, BANP, EBF1, ABI1, LIN28B, NKAIN3, PDE4D, CCNG2, SGMS1, GPBP1, MEI4, CRACD, HECW2, CIPC, FAR1, MYL12A, FGF14, RAI1, GPD2, ANO3, NELL1, SIM1, NALF1, OTULIN, CEP104, TGIF1, DNAH5, SPOCK3, POLR3C, CASP8, FBXW11, TRIO, WWTR1, LUC7L, ACTL8, TATDN2, PRKAR1B, EDNRB, CACNA2D2, LCT, SYNE3, MTREX, PLXNA4, PRSS12, TCF4, NR2E1, PDLIM5, PHACTR3, F3, ZNF385B, AKAP13, GRIK4, SPAG1, ACER3, TSC1, XRCC2, ARSJ, IFNGR2, DGKB, VEZT, PLA2G6, DPP4, MYO5B, MCTP2, RBFOX3, PRR5, ZNF177, CNIH3, SPINK5, CAMK1D, ANK1, STAU1, PDE4B, MAML2, KLHL18, BNC2, SLC15A2, NRG1, EPHA3, SLC2A13, SHANK2, ABCC9, ADNP2, ARIH1, AGR3, LRRC8E, THSD4, RETREG1, CCDC85A, ZNF648, NMRAL1, CR1, SPG7, AQP6, ATP8A2, ANKRD31, MAP3K13, CECR2, ST6GALNAC3, FOXK1, PADI4, CWC27, MAGI2, LARP1B, CHAT, PEPD, APPBP2, CACNA2D1, ZNF841, RASGRP1, INKA2, CDHR1, CCDC171, DAP, LY96, GATB, HIVEP3, CTNNA3, PNPLA7, ANK3, WDR31, F13A1, ZNF432, ECE1, RPS24, MAP3K7, SORCS3, IGSF5, MAPK4, RSPH10B, CEP112, SEMA6D, DKK2, TPST2, TMEM154, BCL2L13, KSR2, CLIC5, LIN52, NFU1, HIRA, PLAAT3, KITLG, EXOC6, ARHGAP18, RSBN1, TLL2, SHCBP1L, GPR78, SIPA1L2, PRIM2, AMPD3, CORO7, ZNF354B, SSTR5, RSPH14, ARPC4-TTLL3, PCDH9, VGLL4, RIMBP2, TMEM132C, SLC16A1, PRKG1, JHY, HELQ, SLIT2, ADAMTS17, ABL1, FKBP5, TTLL11, ETV6, MAL2, POLR2M, CCDC138, GPR156, ULK2, ATF3, DEPDC4, NAA38, GTF2E2, PROZ, SLC15A4, C8A, ITIH3, CRB1, RBPJ, SLC41A2, ICA1, CNBD1, GRB10, NRG3, LMNTD1, SHC3, NAV1, LAMA3, ATP13A5, GALK2, DCDC1, RASGRF1, CCDC13, FOXP1, RBM6, ENTREP1, TPD52, ARL6IP5, UBE2N, GAS7, ARMC2, UST, PTPN5, SUMF1, BIRC6, FHIT, SOX5, NUDT21, APC, AGO3, CNTNAP2, MRPL33, PHLPP1, NADK2, KCNH1, FAM193B, PRKD1, SFI1, RBMS1, ALKAL2, BMPR2, ENPP1, PTPRM, RUNX1T1, TBC1D19, GCNT1, MRTFA, ARHGEF3, MGAT4B, GLT1D1, ADNP, EZH2, CDH12, USO1, APLP2, CD8B, NFIB, ACSL6, CHD9, CDH18, ZSCAN5A, DCDC2, PPA2, DPY19L3, UTRN, FAM135B, LIPC, FLRT2, NOTCH2, SNTG2, CACNG3, TMPRSS12, FTO, SLC39A11, VAV3, TANC1, MIPOL1, SLC16A12, MICAL2, MYO16, NACC2, PRDM14, PTPRN2, SCN8A, CHIC2, GABRA2, ARVCF, EP300, SHCBP1, PDE11A, SCN9A, ANK2, PLEKHG1, TPH2, KIFC3, MRPL48, SCOC, BDH1, ZBTB8B, OSBPL9, POLR1A, BBX, PDE1A, MSH2, DTNBP1, PBX3, MBP, PLSCR4, STK3, TRAPPC10, DPYD, PIP5K1B, PLXDC1, NCKAP5, B4GALNT3, COL8A1, KIAA1755, DEPDC1B, MLIP, RGS8, KLHL29, CHCHD3, TMEFF2, AKR1C8, FRMD4B, RCAN1, VTCN1, RAPGEF2, HORMAD2, PDXP, TENM2, KCNQ3, CCNY, LUZP2, SLC1A6, ATR, AUTS2, TARBP1, HOATZ, TTLL3, IL15, IL17RC, ZNF423, PRRC2C, ANKRD13B, TRHDE, MSRB3, COL10A1, ENDOD1, PLPP4, ARAP2, LMO7, RABGAP1L, USF3, ANO10, MRPS28, B4GALNT2, SGCE, ZCCHC2, ZNF217, CCDC148, SET, MAP2K4, EVC2, SMURF1, CA5A, ADAM9, CAND2, PDSS2, RPS6KC1, TPRG1, PPIL6, FNIP2, ABCB11, ATRNL1, SLC26A4, C17orf67, CLDN11, ACVR2B, ACTR6, PTPRB, CNPY2, LCA5, INTS14, SLC25A21, ENPEP, CSRP3, GDA, FHOD3, MCM5, POLR3B, FBXO10, TBC1D22A, GSPT1, DSC2, CLSTN2, MAP4K3, TNR, DEUP1, ZNF385D, PRDM8, CPA6, MALRD1, CREM, UMODL1, KCNQ1, GABBR2, GPC6, MAGI1, CFAP54, LPAR3, DISP1, CDK13, ATF7IP2, SH3BP1, RIMS2, COLEC12, SRSF11, CCSER1, ZNF502, GABRB3, RBKS, STAG1, CSMD1, BBS9, PRKCH, HADHB, DAB1, SRPK1, TRPC4, EXOC3, IQGAP2, P2RY6, FRAS1, GPN3, KLRK1, DNAJC5B, ZIM2, SIL1, PEX14, NAV2, PTPRR, DAZAP2, FOXP2, FBXL7, ENOX1, CDH8, TTLL5, TPP2, ZDHHC7, COL25A1, SPDEF, SLIT3, NKAIN2, VPS26A, SOAT1, ASH2L, ARMH4, PDGFD, QTGAL, OXR1, CNTN6, PRSS3, RALGPS1, OCA2, UBE2D1, B4GALT1, FAM227B, OSBPL1A, SLC7A14, SORBS2, TAFA1, ADPGK, RIMS1, PRKCE, USP22, ALOX5, ALK, ASPH, RAD50, NAA25, OGA, BNC1, KLRC4-KLRK1, CSMD3, CACNB2, FSD2, PLBD1, CD59, SLC6A18, MDGA1, RAD23A, SHANK1, TBCA, KAZN, CALCB, CACNA1C, LPP, PTGER3, NEK11, NCALD, CCDC85C, TMPRSS15, GABPB2, LGALS9, PPTC7, CDC73, RAD51B, LAMA2, MATN2, SMIM14, PCCB, P2RY12, FABP6, ROCK2, COL11A1, CYFIP2, SKIC3, VDR, TMEM178B, WFDC8, PRPF18, GRIA2, AOPEP, ZNF705A, FBXW8, SMOC2, CDK14, ZNF536, AHNAK2, ST6GALNAC5, CABIN1, PTPN14, ZFHX3, LCP1, SKAP2, PLCXD3, RGS14, CADPS, NEDD4, ZNF407, PALMD, CCNK, HSF5, TMEM178A, MAST2, PPP1R12B, PCSK6, ROR2, LRMDA, RGS20, SGCZ, PCNT, PPP1R14C, CTNND2, KCNMA1, LRP1B, CUX1, ADAMTS9, GNAQ, BORCS5, RIT2, PRDM6, DNAJC12, USP48, EFCAB13, HAO1, SRGAP1, C10orf90, NR5A2, PACS1, DERA, PAPPA, GALNT17, ST3GAL2, ARHGAP44, SLC8A3, TEX26, AKAP9, CAMTA1, GABRG3, WFDC1, RYR2, CCDC158, ASCC3, PDXDC1, PTPRE, SNX29, PDZD8, ADCK1, ZMAT4, ERC1, CTNNA2, C22orf39, TBC1D20, DLG2, ETV1, DOCK4, CMC1, TRIM33, MSI2, PUM3, ACOT7, PPIP5K1, RGS5, NUP107, FCN1, CDCA2, ZBTB38, SUSD1, ROPN1L, GPR153, CLIP4, SLC25A26, GLS, PPP6R2, SYT9, GOLM1, BOLL, TOX4, KRT8, NSUN6, SLC30A8, IGF2BP3, ZBTB20, SYT1, NPR3, GRID2, RBM27, TEX22, ARHGEF12, GPHN, PRKCQ, VPS13A, MTERF1, RFX3, AGL, UBE2D2, NPC1, PLXNC1, DYM, MCPH1, FAT4, RECQL5, TMED10, PINX1, TENT5A, IL33, MINDY3, TPCN1, RNLS, NBR1, TAPT1, UNC13C, LRRK1, MTUS2, RNF180, CPQ, QTMAN, HFM1, OR6C74, VRTN, HS3ST4, NAV3, ATF7, GALC, TRPS1, SF3B1, FARS2, WDR48, COX7B2, SLC23A2, PPP6C, HDAC9, CERKL, LEF1, OTUD7A, IL6ST, WHRN, NTRK3, PTPRT, NOL10, LYZL4, SPICE1, SMAGP, CCDC82, DPF3, MFHAS1, MCC, NBPF15, SPTBN1, ADAMTS12, SEMA3C, NLGN1, GMDS, GPC5, THSD7A, FRMD4A, TULP3, ST8SIA6, BRAF, PLCE1, WDR1, RNF149, CDH10, GALNT13, PEX26, GNG7, PBX1, SLC17A5, FER, FIP1L1, MTA1, TNRC6C, MAP2K5, NUP205, HPCAL1, TRIP12, FAHD2A, EPHA6, MUC19, CWC25, DIPK1A, CSGALNACT1, DNM1L, DHX35, TMEM50B, CCDC180, IL2RB, NEB, GCOM1, DDX24, SH3YL1, RUNDC3B, DPYSL2, TANC2, CDK5RAP3, BLCAP, PTK2, COMMD10, PTPRG, TEX36, SATB2, ACSM2B, ZNF721, ZNF74, IFI16, LYST, EVL, SLC16A7, AGBL1, OSBP2, CFAP77, KLF7, ADSS2, SMAD4, DSCAM, HEATR5B, TARS3, PHF14, REEP1, GPR158

Column: Table_1.xlsx-Supp_Table_6-Unnamed_4
Caption: significant for nine markers (S-3YLSD, C-7KGRE, C-6ZIYI, C-6FQFW, C-7CYVD, S-3EJUZ, C-5XHWW, C-3EZUM, C-3KFRW) ( **Supplementary Table 1**)  Click here for additional data file
Genes (1175): PLCE1, CNTN5, GATB, LUC7L, CEP104, OTUD7A, USP48, HS3ST4, TLL2, FHIP1A, LCT, SLC39A11, ZNF221, FNIP2, TOX4, CAMTA1, TAB2, PITPNC1, GNG12, HORMAD2, SOAT1, FBXW11, E2F7, FOXP2, REEP1, ARMH4, CSRP3, THSD4, PDE3A, MAP4K3, PRRC2C, SLC8A3, NELL1, ATRNL1, NFU1, BLCAP, KLHL24, LHFPL3, SRSF11, CMIP, CREM, GABPB2, PCNT, ZNF268, AKR1C8, NTRK3, PATJ, NLGN1, CCNK, ANKRD12, UBE2D1, LSAMP, SRGAP1, MCM5, AKAP9, B4GALT1, SET, AGR3, ARHGEF10L, GRIK4, OXNAD1, LPAR3, DAB1, CTSO, MICAL2, FAHD2A, PRDM6, STAB2, PDGFD, KCNH1, TENT5A, APLP2, PARD3, ANK1, EPHB2, TMPRSS15, MAP2K4, PTPRM, SKIC3, L3MBTL1, TAFA1, ZFHX3, PACS1, BIRC6, SBNO1, CCDC158, PLPPR5, EPS8, UTRN, MED12L, CACNA1E, PHLPP1, GRIA2, CACNA2D2, ATF3, ARHGAP18, NUDT21, RBMS3, ANKS1B, FHIT, SPAG16, DCC, BBOF1, TCF20, TRPM3, CLTC, POLR3B, ENTREP1, NAA25, ZNF721, PTPRD, SMAGP, PLXDC1, OXR1, MYO5B, RIMBP2, TEX36, SHCBP1, WWOX, TNRC6C, PAWR, PSMB2, CYRIA, TDP1, AGMO, PLA2R1, DPP4, VRTN, GUCY1A2, PRKCQ, CWC27, NHSL1, PDSS2, DNAJC12, TPH2, CPA6, ECE1, SPICE1, B3GNT2, RIMS1, ZNF841, TARS3, PLEKHG1, C17orf67, TMOD3, STPG2, SPG7, TMEM50B, PCSK6, HELQ, LIN9, DEFB123, GRID1, MSRB3, GABRA2, DNM1L, MAGI2, RYR2, RGS5, RAI1, NR5A2, ADSS2, SGCE, KITLG, VDR, FKBP5, ZIM2, LHX4, BCL2L13, TTLL11, ADCK1, PRELID2, TMEM178B, B4GALNT2, CHAT, CLSTN2, ARK2C, LONP2, GPR158, CLIC5, GPHN, PAPPA, SS18, SLC24A1, GCOM1, QTGAL, ZNF354B, PTPN5, PPP1R14C, GIT1, GRID2, SPTBN1, FAR1, LRRC3B, SLC24A3, RSPH10B, VAV3, OSBPL1A, TRAPPC10, KLHL29, CLDN11, LCORL, RBM6, OSBP2, ARVCF, MTHFD1L, TMEM178A, PADI4, GSAP, SMOC2, ALOX5, FOXN3, DIS3L2, RGS8, LYRM7, FIP1L1, LIN52, POLR2M, ELAVL2, VGLL4, KCNQ1, MAL2, TPP2, PHF14, AK9, C5, DSC2, TUT4, ALMS1, RNLS, PRKG1, ARSJ, LIMCH1, EPHA6, ZNF529, CD59, ADPGK, PCCA, RCN1, TTL, CCSER1, TMEM154, NADK2, NBPF15, NPR3, SLC6A20, IL17RC, BNC2, ARHGEF12, PRCP, SCN8A, KLRC4-KLRK1, PPP6R2, CFAP77, CA5A, DPF3, DPYSL2, LRRK1, CHST11, IGF2R, UMODL1, EXOC6, SPATA17, C22orf39, INO80D, GYS2, FRAS1, MSH2, RNF180, MAPT, INPP4B, PDE4D, HK1, TTC17, PCSK5, GNAQ, PPP1R12B, GALK2, TSEN2, MEIS1, GALC, RASGRF1, ZBTB16, CRB1, SIM1, SFSWAP, KIT, CASP8, BCAS3, FAM135B, VWA8, FAT1, PDE4B, GPC6, MYO16, MAGI1, NRXN3, SMIM14, GPATCH2, BTBD9, CDC73, ETS1, NEGR1, DNM2, TAPT1, NMT1, EML6, PROZ, HPCAL1, SH3YL1, IL15, ATL1, ADGRL3, HM13, ROCK2, WHRN, EVC2, DMXL1, ADAMTSL1, MACROD2, RASSF3, TRIO, FRMPD1, ANK3, TBC1D19, LAMA3, IFI16, ABCB11, FGF14, DLGAP2, MARCHF1, ITIH3, NAV1, SATB2, IL33, CREBZF, NOTCH2, MRTFA, SLC17A5, MTUS1, SLC25A21, FOXK1, ARPC4-TTLL3, CDK13, RUNX1T1, CDH12, GALNT1, CDH13, NRG1, PLBD1, MAP2K6, EP300, ZCCHC2, CDH8, GPN3, SSTR5, BOLL, IL6ST, ABCC9, STAG1, LRMDA, TTLL5, ARMC2, PPIP5K1, SRPK2, NMRAL1, DERA, REEP3, PEX26, ZNF14, PHACTR3, NBR1, NEDD4L, ADNP, ST3GAL2, CR1, DNAH11, RESF1, LCP1, KCNJ6, MCPH1, CEP112, FBXL20, LPP, MAP3K13, CDHR1, NAV3, ANKRD42, ERCC6L2, VPS13A, TBC1D22A, COG2, CACNA2D4, DCDC1, SNTG2, TBC1D20, PDXDC1, FA2H, SPAG1, DMBT1, PDE1A, SFI1, DMAC1, CCDC171, TRPC4, ST8SIA6, TRHDE, PDXP, ASIC5, SPDEF, TGIF1, PCDH15, ERBIN, ABL1, NBEA, PRKD3, ATR, VTCN1, RSPH14, NAA38, P2RY6, CGGBP1, CLP1, FBXO10, ST6GALNAC3, ENPP1, F13A1, SLC35F1, SUMF1, GABBR2, PSD3, SRD5A2, SLCO3A1, TULP3, ATP5IF1, FARS2, ARFIP1, SLC15A4, IQGAP2, MAP2, DPYD, KSR2, HCK, APP, BORCS5, HECW2, CPNE4, CCNG2, NALCN, HERC1, ANK2, ASCC3, FTO, SULF1, HOOK3, DISC1, PRR5, KLHL23, CDIN1, ABI1, CDKAL1, PRPF39, LYST, COL25A1, PDZD8, USO1, ZZEF1, RBPJ, CFAP54, PPARG, HTR5A, ADAMTS17, GRM8, NALF1, AKAP13, ENDOD1, USP50, SORL1, MTERF1, MTF2, MYH13, RTN4RL1, SRPK1, COLEC12, ATP13A5, WFDC8, DNAJC5B, MUC19, FOXP1, CDH10, SDHC, ICA1, SLC6A18, ADNP2, NKAIN3, PTK2, NKAIN2, TPRG1, CETP, FHOD3, GNG7, DDX24, MTREX, XPO6, CCDC85A, SEMA6D, PRDM8, ZBTB38, CACNB4, ARL6IP5, EMSY, DCDC2, LTBP1, CECR2, LIN28B, ATXN2, PARP4, SYT9, HAO1, CNTN4, RSBN1, DLGAP5, MINDY3, MAP4K5, PRPF18, BSN, TARBP1, DNAJC1, SH3BP1, BMPR2, PLAGL1, NEK11, TMEFF2, AHNAK2, SAMD4A, SF3B1, RETREG1, TCF4, CALCB, FRMD4B, STX16, OTULIN, GTF2E2, IFNGR2, VPS26A, BRAF, RPN1, DAZAP2, MALRD1, CCDC138, ITGB3, UST, PEX14, ALK, ACVR2A, VAT1L, EZH2, SLC35F2, AOPEP, PRDM11, ATG10, PTGER3, BBS9, ATP8A2, ZNF385B, CHIC2, SORBS2, PLCXD3, CTDSPL2, FCN1, ROPN1L, AGO3, NRXN1, DYNC2I1, SGCZ, WWC1, RBKS, SKAP2, GPD2, PLCL1, RERG, SORCS1, ARHGEF11, NR2E1, ARHGAP44, CACNB2, MCTP2, NPAS3, CDH18, SLC25A26, SAMD8, TNNI3K, MTUS2, CIPC, IL2RB, CNBD1, CCNY, ARHGAP15, JAK2, RBMS1, C4orf36, EXOSC1, LEF1, DOCK1, PLPPR1, PPP6C, SPINK5, ZBTB8B, BANP, POLR3C, LANCL2, ASXL3, ANKRD13B, AK5, NEDD4, TRIP12, GPBP1, SLC1A6, MYRFL, LMNTD1, AGRN, PLSCR4, GUCY2C, ZNF217, GDAP2, ZNF705A, FSD2, ZEB2, CSF1R, GFRA1, APBA1, ATP9B, RASGEF1B, SLC1A2, GALNT17, MBP, DMXL2, ZNF177, MRPL48, MRPS28, RUNX1, MAPK4, RASGEF1C, EPB41L4A, CHN2, FRMD4A, OLFM3, THEM4, MYL12A, STK32B, HDAC9, ATXN1, LATS1, CNIH3, EXOC3, STX8, EPRS1, RPS24, ACOT7, TEX22, ABL2, P2RY12, NXPH2, KRT8, RAD23A, ARID2, CFAP107, ACVR2B, MNT, AGBL1, PRIM2, SCOC, NSUN6, ACSL6, GABRB3, RORA, CCDC91, AOC1, UNC13C, TANC1, PEPD, NUP107, BDH1, FOCAD, PBX1, RIMS2, MB, ZNF648, PTGFR, KIFC3, PHACTR1, SLC8A1, CABIN1, CWC25, GMDS, C12orf60, HSF5, EBF1, VEZT, SLC15A2, PDLIM5, ZNF564, ARID5B, HFM1, RAP1GDS1, APPBP2, ERC1, EXOC6B, CDK14, ZNF502, LRRC28, SLC26A4, DKK2, FPGT-TNNI3K, PIP5K1B, PTPRG, SIL1, SHANK1, EDNRB, THSD7A, FAT4, SHCBP1L, GLT1D1, CTNNA3, PLXNA4, KIAA1217, RALY, ZDHHC7, DYSF, NCS1, ENPEP, DLG2, DEUP1, MCC, MFHAS1, CAND2, TANC2, FBN1, NWD1, HIRA, RGS14, RUNDC3B, INTS14, ZNF74, AGL, GCNT1, LARGE1, RALGPS1, ORMDL1, RTN4IP1, GALNT13, PALMD, PLAAT3, F3, POLR1A, TPD52, DOK6, GOLM1, OPCML, TENM4, LGR5, EYA2, WWTR1, TTLL3, ROBO1, PIEZO2, RBM27, CFAP299, ZNF704, NCKAP5, ALOXE3, HOATZ, NUP205, SPOCK1, HUS1, DEPDC4, FAM193B, PEBP1, PTPRB, LARP1B, FGF1, COMMD10, ZDHHC2, KLRK1, ASPH, ALDH4A1, PIBF1, PIPOX, TBCA, ARAP2, DPY19L3, PRSS3, CPE, EXOC4, ZAP70, RCAN1, SGMS1, ACSM2B, DNAH5, DNAH3, MS4A6A, ARHGEF3, ZMAT4, STAU1, KCNT2, NDUFA10, ZNF670, MGAT4B, HNRNPC, NOX4, TPK1, DOCK4, KIAA1755, FBXW8, WDR33, PPIL6, STXBP6, NUDCD3, RASGRP1, STARD13, PRDM5, PRKN, CERKL, ATF7IP2, NACC2, PLA2G6, PGM1, NT5DC1, PTPRT, KDM4C, TENM2, NFASC, HEATR5B, GREB1L, COL10A1, ARFGEF3, PTPRR, SYT1, NOL10, CDCA2, ELP1, RPS6KC1, DHX35, ACADM, ATG7, BCAR3, ARHGEF28, ANKRD31, CRACR2A, COX7B2, ZNF804B, SLC7A14, CNTN6, B4GALT5, CDK5RAP3, APC, RNF149, SLC16A1, KLF7, NRG3, TEX26, SCN2B, MTA1, TCF12, CACNA2D3, EEF2KMT, MIER1, DTNBP1, SPOCK3, LUZP2, MEI4, ZNF709, MRPL33, GRXCR1, LRFN5, SLC41A2, ST6GALNAC5, NAA60, GCLM, GDA, NTM, GABRG3, ALKAL2, MKRN2OS, PRKD1, FAM227B, CSMD1, SLC60A2, PRSS12, MLIP, DYM, PDE8B, NBN, NFIA, ADAMTS12, FABP6, B4GALNT3, USF3, CTNND2, ENOX1, NYAP2, ZNF432, COL8A1, SEMA3C, CACNA1C, LRP1B, CCDC13, AQP6, RAPGEF2, SDK2, PINX1, BNC1, STK3, FAXC, CYFIP2, NPC1, PRDM14, TMPRSS12, MIPOL1, ROBO2, RAD50, MTMR7, SOX5, CACNA2D1, ZNF423, SORCS3, SLC16A12, BUD23, CMC1, SIPA1L1, GRB10, NUP214, NFKBIB, PTPRN2, KCNAB1, CSMD3, LAMA2, SHC3, CEP290, CTSZ, GLS, CCDC148, SLC23A2, RRN3, ZNF536, AMPD3, SLC6A13, ZBTB20, RAD51B, NEB, PPTC7, GLIS3, BBX, EPHA3, ASH2L, FLRT2, COL11A1, CCDC85C, TPST2, CD8B, CNTLN, NAV2, PCDH9, PTPN14, RFX3, ADGRG7, PUM3, SGSM3, ZNF644, FAM234B, LGALS9, LRRC8E, TSC1, UBE2D2, PLXNC1, CADPS, DDX60, GPR156, ZNF385D, PRKAR1B, LHX1, ITSN1, SMURF1, ANO10, ADAMTS9, ETV6, KIAA0319L, WFDC1, KCNQ3, SHANK2, C10orf90, GPC5, TSPAN18, ULK2, CHD9, UBE2N, OR6C74, TATDN2, TCERG1L, MSI2, ETV1, PDZD2, PEG3, CPQ, OGA, ANO3, HIVEP3, SIPA1L2, CLVS1, CTNNA2, HPCAL4, RGS22, CXCL12, NME7, SPG11, DSCAM, PDE2A, WIPF3, PBX3, DIPK1A, TNR, PTPRK, SLC30A8, OSBPL10, CNPY2, RGS20, EFCAB13, SLIT2, AUTS2, KAZN, CLIP4, MSH3, GAS7, CNTNAP2, MRPL1, IMMP2L, WDR48, EYA1, FBXL7, GPR78, RBFOX3, NOVA1, BCKDHB, JHY, NAALADL2, SEMA3A, NPAS2, LY96, NCALD, MATN2, LYZL4, SRRM4, DEPDC1B, ALDH1A2, BTRC, IGSF5, DIAPH3, SPEF2, L3MBTL3, LIPC, KCNH5, SOX7, ZSCAN5A, CCDC180, F2R, MAP2K5, RNF17, LMO7, CHCHD3, C8A, HPSE2, WDR1, SYNE3, PTPRE, PLPP4, PLG, DPP9, SUSD1, RNF220, SMAD4, RABGAP1L, EVL, TRPS1, PNPLA7, DAP, CDH1, SLC2A13, ROR2, PCCB, ERCC3, SNX29, MAML2, BBS4, EYS, OPTN, WDR31, ATP8B4, KCNIP4, CEP83, TM9SF3, CACNG3, ZNF407, ZNF609, TRIM33, MACF1, IGF2BP3, ARID1A, CUX1, DISP1, ADSL, MAP3K7, SCN9A, TPCN1, ATF7, USP22, XRCC2, COBLL1, ACER3, GSPT1, KLHL18, OSBPL9, MAST2, TMEM132C, RTCA, SLC16A7, ARIH1, PRR5L, RNF150, RBFOX1, QTMAN, ACTL8, KCNMA1, OCA2, ERO1B, FER, ZBTB7C, CPXM2, ADAM9, CORO7, RIF1, HELZ, OSBPL3, RECQL5, PRKCE, INKA2, NFIB, ZNF559-ZNF177, AZI2, SMCHD1, PPA2, MDGA1, GPR153, RIT2, DENND6A, SNTG1, DGKB, CSGALNACT1, TSPOAP1, CRACD, TMED10, CCDC82, KIF1B, WRN, PDE11A, SLIT3, CAMK1D, RFX2, ZMYND8, TBC1D12, ACTR6, PRKCH, LCA5, D2HGDH, SPEN, HADHB
